Gene lists read by software from the paper's tables and supplementary files (Rummagene). Names were converted to human gene symbols, whatever the organism studied; row order is not kept.

Genes (256): A2ML1 AADAT ABI3BP ACAA1 ACADVL ACOT7 ACP1 ACP3 AGA AGTR1 AHNAK2 AKR1B10 AKR1C2 ALAD ALB ALDH1A3 ALDH3A1 ALDH4A1 ALDH7A1 ALOX12B ANKRD22 ANXA1 ANXA11 ANXA6 ANXA8 APOA1 ARF5 ARHGAP1 ARHGAP24 ATL3 BAP1 BCL6 BLVRA BLVRB C3 C4A CALML3 CALML5 CAPG CAPNS2 CASP14 CAST CBR1 CCR2 CCS CD44 CD9 CDH1 CDSN CFH CHCHD4 CHRAC1 CLIC3 CLIP1 CMPK1 CPA4 CRABP2 CRIP1 CTSV CUL4A CYB5R3 DBNL DCXR DDAH2 DMKN DSC2 DSG1 DSG3 DSP DUSP14 ECHS1 EGFR ELOVL4 EML2 ENDOU ENO2 EPPK1 EPS8L2 ESR2 EVPL EZR F2 FAHD1 FCHSD1 FGA FGB FGG FH FLG GAA GAN GDA GFUS GLOD4 GOT1L1 GPT2 GRB2 GSDMA GSN GSR H1-5 H2AC11 H3-7 HAL HMGCS1 HMOX1 HPRT1 HSPE1 HTRA2 ICAM1 IDH1 IGLL5 IL1RN IL36A IL36G IL36RN IQGAP1 ITPR3 IVL JMJD7-PLA2G4B JUP KIF13B KIF2C KLK10 KYAT3 LAD1 LCP1 LGALS3 LGALS7B LMNA LTF MACF1 MACROH2A1 MAPRE2 MCFD2 MDH1 MOV10 MTAP MVP NAGK NANS NARS1 NCCRP1 NDRG1 NECAP2 NEFH NIBAN2 NME1 NME1-NME2 NME2 NQO1 NT5C3A NUP35 NXF1 OAT OSTF1 OXCT1 PC PDCD6IP PEDS1-UBE2V1 PEPD PGD PGM2 PHGDH PIP4K2C PIR PITPNA PITPNB PKM PKP1 PKP3 PLA2G4D PLBD1 PLEC PLG PLIN3 PMVK POF1B PPIL3 PPL PRKN PSME2 PTGR1 PYCARD QSOX1 RAB14 RAB25 RAB5A RAB5B RAE1 RBBP9 RBM39 RFK RIGI RPL6 S100A14 S100A7 S100A7A S100A8 S100A9 S100P SACK1H SBDS SBSN SDR16C5 SDR9C7 SERPINA3 SERPINB1 SERPINB2 SERPINB3 SERPINB4 SERPINB5 SERPINB7 SERPINB8 SFN SHANK3 SHMT2 SNX3 SOD1 SQOR SRXN1 STARD10 STEAP4 SULT2B1 SYNGR2 TALDO1 TAP1 TF TGM1 TGM3 TGM5 TJP2 TMEM40 TNFAIP2 TPI1 TPPP3 TRAP1 TREX2 TRIM29 TRIM67 TTC39B TXNL1 TXNRD2 TYK2 TYMP TYMS UBE2H UBQLN1 UFM1 VPS35 WDR1 WDR82 XDH YKT6 YOD1 ZNF185
Column: Table1.xlsx-Supplementary_Table_5_GOT1-Interactor

Genes (92): ABAT ACOT7 ADH5 AGA AGR2 AIFM1 ALDH4A1 ANXA1 APCS APOD BCL6 BIRC3 BRD3 CALR CCL21 CD274 CDC34 CDK2 CFL1 COPS5 COX17 CTNNBIP1 CTSH CTSS CUL7 E2F4 ENO1 EWSR1 FAH FGD5 FUS GAPDH GLRX GPI GYG1 HADH HDAC5 HDAC6 HSPA8 KYAT3 LOXL2 LYPLAL1 MAP2K2 MAP3K7 MB MDH2 MEPCE METTL14 MPG MYC MYLK NBR1 NDUFV1 NIT2 NQO1 NTRK1 PARP1 PEBP1 PHOSPHO1 PIN1 PPIB PRDX5 PREPL PRKCZ PRKD2 PRKN PSMD14 PSMD4 PTGR1 RAB11B RBM39 RFK RIPK4 RRM1 SDR9C7 SEC14L2 SERPINA3 SERPINB4 SHOC2 TARDBP THEM4 THOC7 TKT TNIP2 TPI1 TRIM67 TXN TXNDC12 U2AF2 USP53 VCP ZMYND11
Column: Table1.xlsx-Supplementary_Table_6_GOT2-Interactor

Paper: PMC13229698
